Paper: PMC11744476
Gene lists read by software from the paper's tables and supplementary files (Rummagene). Names were converted to human gene symbols, whatever the organism studied; row order is not kept.

Column: MGG3-13-e70062.nxml-TABLE_3-Gene_a
Genes (7): MYH3, SNX10, COL1A2, COL1A1, FGFR3, NF1, COL2A1
